Paper: PMC3743792
Source: Rummagene, which extracts columns of genes from supplementary tables. Genes are given as human symbols even where the study used another organism, and not in the table's order.

Column: pone.0072640.nxml--Unnamed_0
Caption: Summary of the genetic and expression of chromosomal region 15q11, 2-13 are presented in **Table 3**  Summary of the genetic and expression of chromosomal region 15q11, 2-13TUBGCP5CYFIP1NIPA2NIPA1GOLGA8EMKRN3MAGEL2NDNNPAP1SNRPNSNURFsnoRNAsUBE3AATP10AGABRB3GABRA5GABRG3OCA2GOLGA8G
Genes (17): GABRG3 NIPA1 OCA2 MAGEL2 GOLGA8G NPAP1 NIPA2 MKRN3 SNURF CYFIP1 ATP10A GABRB3 UBE3A TUBGCP5 GABRA5 SNRPN NDN
